Paper: PMC12604765
Gene lists read by software from the paper's tables and supplementary files (Rummagene). Names were converted to human gene symbols, whatever the organism studied; row order is not kept.

Column: pone.0335187.s003.xlsx-Planilha1-Gene
Genes (5): CYP27A1, CYP7B1, KIF5A, SPAST, SPG7
